Gene lists read by software from the paper's tables and supplementary files (Rummagene). Names were converted to human gene symbols, whatever the organism studied; row order is not kept.

Genes (359): AAK1, ABL2, ACVR1, ACVR1B, ACVR2A, ACVR2B, ACVRL1, AKT1, AKT2, AKT3, ALK, ANKK1, AURKA, AURKB, AURKC, AXL, BLK, BMP2K, BMPR1A, BMPR1B, BMPR2, BMX, BRAF, BRSK1, BRSK2, BTK, BUB1, CAMK1, CAMK1D, CAMK1G, CAMK2A, CAMK2B, CAMK2D, CAMK2G, CAMK4, CAMKK1, CAMKK2, CASK, CDC42BPA, CDC42BPB, CDC42BPG, CDK11A, CDK11B, CDK13, CDK14, CDK15, CDK16, CDK17, CDK18, CDK2, CDK3, CDK4, CDK5, CDK7, CDK8, CDK9, CDKL1, CDKL2, CDKL3, CDKL5, CHEK1, CHEK2, CHUK, CILK1, CIT, CLK1, CLK2, CLK3, CLK4, COQ8A, COQ8B, CSF1R, CSK, CSNK1A1, CSNK1A1L, CSNK1D, CSNK1E, CSNK1G1, CSNK1G2, CSNK1G3, CSNK2A1, CSNK2A2, DAPK1, DAPK2, DAPK3, DCLK1, DCLK2, DCLK3, DDR1, DDR2, DMPK, DSTYK, DYRK1A, DYRK1B, DYRK2, EGFR, EIF2AK1, EIF2AK2, EPHA1, EPHA2, EPHA3, EPHA4, EPHA5, EPHA6, EPHA7, EPHA8, EPHB1, EPHB2, EPHB3, EPHB4, EPHB6, ERBB2, ERBB3, ERBB4, ERN1, FER, FES, FGFR1, FGFR2, FGFR3, FGFR4, FGR, FLT1, FLT3, FLT4, FRK, FYN, GAK, GRK1, GRK2, GRK3, GRK4, GRK7, GSK3A, GSK3B, HASPIN, HCK, HIPK1, HIPK2, HIPK3, HIPK4, HUNK, IGF1R, IKBKB, IKBKE, INSR, INSRR, IRAK1, IRAK3, IRAK4, ITK, KDR, KIT, LATS1, LATS2, LCK, LIMK1, LIMK2, LRRK2, LTK, LYN, MAK, MAP2K1, MAP2K2, MAP2K3, MAP2K4, MAP2K5, MAP2K6, MAP2K7, MAP3K1, MAP3K10, MAP3K11, MAP3K13, MAP3K15, MAP3K19, MAP3K2, MAP3K20, MAP3K3, MAP3K4, MAP3K5, MAP3K6, MAP3K9, MAP4K1, MAP4K2, MAP4K3, MAP4K4, MAP4K5, MAPK1, MAPK10, MAPK15, MAPK3, MAPK7, MAPK8, MAPK9, MAPKAPK2, MAPKAPK5, MARK1, MARK2, MARK3, MARK4, MAST1, MATK, MELK, MERTK, MET, MINK1, MKNK1, MKNK2, MST1, MST1R, MTOR, MUSK, MYLK, MYLK2, MYLK4, MYO3A, MYO3B, NEK1, NEK10, NEK11, NEK2, NEK3, NEK4, NEK5, NEK6, NEK7, NEK9, NIM1K, NLK, NTRK1, NTRK2, NTRK3, NUAK1, NUAK2, OSR1, PAK1, PAK2, PAK3, PAK4, PAK5, PAK6, PDGFRA, PDGFRB, PDPK1, PHKG1, PHKG2, PI4KB, PIK3C2B, PIK3C2G, PIK3C3, PIK3CA, PIK3CB, PIK3CD, PIK3CG, PIKFYVE, PIM1, PIM2, PIM3, PIP4K2B, PIP4K2C, PIP5K1A, PIP5K1C, PKMYT1, PKN1, PKN2, PLK1, PLK2, PLK3, PLK4, PRKCD, PRKCE, PRKCH, PRKCI, PRKCQ, PRKD1, PRKD2, PRKD3, PRKG1, PRKG2, PRKX, PTK2, PTK2B, PTK6, RAF1, RET, RIOK1, RIOK2, RIOK3, RIPK1, RIPK2, RIPK4, ROCK1, ROCK2, ROS1, RPS6KB1, SBK1, SGK1, SGK2, SGK3, SIK2, SIK3, SLK, SNRK, SRC, SRMS, SRPK1, SRPK2, SRPK3, STK10, STK11, STK16, STK17A, STK17B, STK24, STK25, STK26, STK3, STK32A, STK32B, STK32C, STK33, STK35, STK36, STK38L, STK39, SYK, TAOK1, TAOK2, TAOK3, TBK1, TEC, TEK, TESK1, TGFBR1, TGFBR2, TIE1, TLK1, TLK2, TNIK, TNK1, TNK2, TNNI3K, TRPM6, TSSK1B, TSSK3, TTK, TXK, TYRO3, ULK1, ULK2, ULK3, VRK2, WEE1, WEE2, WNK1, WNK2, WNK3, WNK4, ZAP70
Column: pcbi.1006619.s001.csv--DiscoveRx_Gene_Symbol
Caption: KinomeScan assay across 452 human kinases verified our computational prediction (**S1 Table**)  KinomeScan results of levosimendan.(CSV)  Click here for additional data file

Genes (415): AASDHPPT, ABCD4, ABCG5, ABHD17B, ABRAXAS2, ABT1, ACTR5, ADAT2, ADISSP, AEN, AGAP2, AHCY, ALKBH1, ALKBH2, AMER1, ANAPC1, ANGEL1, ANGEL2, ANP32A, ANP32B, ANP32E, APPL1, ARHGAP19, ASB3, ASXL2, ATAD2B, ATG16L2, ATIC, ATP5MC2, ATXN2L, BCDIN3D, BCL2L2, BCL2L2-PABPN1, BCOR, BCORL1, BTAF1, BTF3, C18orf32, C1QBP, C1orf87, C2orf42, C3orf62, C9orf50, CAD, CARM1, CARMIL2, CBFB, CBL, CCDC138, CCDC174, CCDC66, CCL27, CCNB1IP1, CCNJ, CCT4, CCT7, CCT8, CDC123, CDC25A, CECR2, CELF1, CHCHD4, CHD1L, CHERP, CHST10, CKAP5, CLNS1A, CLPP, CNOT10, CORO7, COX15, CPSF1, CPSF3, CS, CSTF3, CUEDC2, DAZAP1, DCP1A, DCP2, DDX20, DDX21, DDX54, DELE1, DENND1C, DFFA, DGKE, DHX30, DHX33, DHX57, DIMT1, DKKL1, DLG4, DNAAF2, DNAH1, DNAJC27, DPH5, EBLN2, EDRF1, EEF1B2, EEF1G, EEF2, EIF2B4, EIF2S3, EIF3A, EIF3D, EIF3E, EIF3G, EIF3L, EIF3M, ELP3, ERH, EXOSC7, FAM161A, FAM216A, FAM53C, FBXO41, FCHO1, FIP1L1, FKBP5, FNBP4, FOXN2, FXN, GABPA, GCFC2, GID4, GIGYF2, GKAP1, GLI4, GMPR2, GNAT1, GNL3, GPR75-ASB3, GRAMD1A, GRIPAP1, HADHA, HDHD5, HNRNPA1, HNRNPA1L2, HNRNPC, IKZF5, IL27RA, ILF3, IMPDH2, ING5, INPP5B, INTS10, INTS15, IQCB1, KDM2B, KHDRBS1, KHSRP, KLHL15, KLHL23, KLHL8, KRI1, L3MBTL1, LDAH, LONP1, LRPPRC, LSM14A, LTA4H, LYAR, MAD2L2, MAK16, MBLAC2, MDM4, ME2, MEMO1, METTL3, MIEF1, MRNIP, MRPS26, MRPS27, MTA1, MYL6B, NACA, NACA2, NAP1L1, NAT10, NDUFAF7, NEK9, NELFA, NFXL1, NGLY1, NIFK, NIN, NKAP, NLGN3, NOB1, NOC3L, NOL10, NOLC1, NOP14, NOP2, NOP53, NOP56, NOPCHAP1, NPM1, NPM3, NSMCE4A, NUCLEOLIN, ODC1, OXA1L, OXSM, P2RY11, PA2G4, PABPN1, PACC1, PARP1, PARP11, PARS2, PAXBP1, PBX2, PCBP2, PCGF6, PDCD11, PDCD2L, PDE12, PDE4A, PDS5A, PDX1, PELP1, PHB2, PHF8, PHOSPHO2-KLHL23, PLAGL2, PLCG1, PLCXD1, PLD6, PM20D2, PMS1, POLG2, POLR1B, POLR1H, POLRMT, POM121, POM121C, PPM1G, PPP1CC, PPRC1, PRKX, PRMT3, PRPF39, PRR3, PTCH1, PUM2, PWP2, QRICH1, QSOX2, RAD54L2, RANGRF, RBBP4, RBM10, RBM6, RCSD1, RFXANK, RGS10, RIOK1, RNF122, RNF138, RNF151, RNF8, RNPS1, RPAIN, RPAP2, RPGR, RPIA, RPL10A, RPL11, RPL12, RPL13A, RPL14, RPL17, RPL17-C18orf32, RPL18, RPL19, RPL22L1, RPL23A, RPL24, RPL27, RPL29, RPL3, RPL31, RPL34, RPL36, RPL36A, RPL36A-HNRNPH2, RPL38, RPL4, RPL41, RPL5, RPL6, RPL7A, RPL9, RPLP2, RPRD2, RPS11, RPS12, RPS13, RPS14, RPS15, RPS15A, RPS18, RPS19, RPS23, RPS24, RPS27A, RPS28, RPS29, RPS3, RPS4X, RPS5, RPS6, RPS7, RPS8, RPS9, RRP1B, RSL1D1, SAAL1, SAFB, SCAF4, SCUBE1, SEPHS1, SEPTIN6, SF3A1, SF3A2, SF3A3, SF3B6, SFXN4, SIMC1, SIN3A, SLC25A3, SLC25A33, SLC25A38, SLC25A53, SLC25A6, SMARCC1, SMNDC1, SNRNP40, SNRNP48, SNRPD1, SNW1, SPAST, SRBD1, SRRM1, SRSF11, STK4, STOML2, SUPT16H, TAF5, TATDN3, TCERG1, TCOF1, TEX10, TGIF2, THAP3, THAP9, THG1L, THYN1, TIMCC, TIMM44, TIPIN, TM7SF2, TMEM161A, TMEM268, TMEM39B, TOP1MT, TOP3B, TRAP1, TRMT61B, TSPYL2, TTLL3, TUT4, TXLNG, UBA52, URB2, USP11, USP19, UXT, VHL, WAPL, WDCP, WDR43, WRAP73, XPC, YEATS4, YLPM1, YTHDF2, ZBTB39, ZBTB40, ZBTB44, ZBTB48, ZBTB49, ZC3H8, ZCCHC3, ZFYVE27, ZKSCAN2, ZMYM4, ZNF182, ZNF280B, ZNF280C, ZNF296, ZNF317, ZNF343, ZNF445, ZNF48, ZNF512, ZNF557, ZNF589, ZNF740, ZNF786, ZNF839, ZNF92, ZRANB2, ZSCAN32
Column: pcbi.1006619.s005.xlsx-Sensitive-Genomic_Feature
Caption: that contribute to the cell line sensitivity to levosimendan with q-value less than 1.0e-3 (**S5 Table**)  Differential gene expression profile analysis for the sensitivity and resistance of cancer cell lines responding to the treatment of levosimendan.(XLSX)  Click here for additional data file

Genes (157): ABCB6, ABCC3, ABLIM3, ACTN4, AHNAK, AHR, AKR1B1, ANXA2, ANXA5, AP2M1, ARPC1A, ASPH, ATG9A, ATL3, ATOSB, ATP1B1, ATP6V0E1, ATP8B1, B3GNT9, B4GALT1, BACE2, BCL9L, BRI3, CARMIL1, CAST, CAV1, CAV2, CBR1, CD151, CD63, CEP89, CETN2, CKAP4, CLIC1, CTSD, CTTN, CUEDC1, CYB561, DAD1, DAP, DCBLD1, DDA1, DNAL4, DSTN, DYNLT1, DYNLT3, EHD2, EPAS1, EXT1, FAM114A1, FBLIM1, FBXO32, FLOT1, FTH1, FTL, G6PD, GABRE, GNA12, GOLIM4, GPR39, HTATIP2, IFT70A, ITFG1, KDELR2, KIF13A, KIF3B, KLF7, LAMC1, LAMP1, LEPROT, LGALS3BP, LIMA1, LMNA, MANBAL, MBNL2, ME1, MET, METRNL, MGAT1, MGAT4B, MGST1, MGST3, MICALL2, MORF4L2, MVP, MYL6, MYLK, NCEH1, NHSL3, NIBAN2, NQO1, P4HB, PALLD, PBLD, PELO, PPIC, PTGR1, PTPRK, PTTG1IP, RAB22A, RAB2A, RAB5IF, RAD1, RALB, RER1, RND3, RTN4, S100A6, SAR1B, SEC22B, SELENOS, SEMA3C, SEMA5A, SGCE, SH3BP4, SH3RF1, SLC22A4, SLC7A11, SQSTM1, SRPX2, ST3GAL4, TAGLN2, TANC1, TBC1D8B, TGFBI, TGIF2-RAB5IF, THRB, TMED9, TMEM127, TMEM184B, TMEM59, TNS3, TPMT, TRIM16, TRIOBP, TSKU, TUBA1C, TUSC1, TXNRD1, UGT1A1, UGT1A10, UGT1A3, UGT1A4, UGT1A5, UGT1A6, UGT1A7, UGT1A8, UGT1A9, USP40, VAMP3, VASN, VPS9D1, WFS1, WSB2, YIPF5, ZDHHC7, ZNF311
Column: pcbi.1006619.s005.xlsx-Resitant-Genomic_Feature

Genes (174): ABL2, ACVR1, ACVR2A, ACVR2B, ACVRL1, AKT1, AKT2, ALK, AURKA, AXL, BMP2K, BMPR1B, BMPR2, BRAF, CAMK1, CAMK2A, CAMK2B, CAMK2D, CAMKK2, CASK, CCNA2, CDC42BPB, CDK12, CDK2, CDK5, CDK5R1, CDK6, CDK8, CDK9, CDKL1, CDKL3, CDKL5, CHEK1, CHEK2, CHUK, CLK1, CLK2, CLK3, CSF1R, CSK, CSNK1D, CSNK1G1, CSNK1G2, CSNK2A1, CSNK2A2, DAPK1, DAPK2, DAPK3, DMPK, DYRK1A, DYRK3, EGFR, EPHA2, EPHA3, EPHA4, EPHB1, EPHB2, EPHB3, EPHB4, ERBB2, FES, FGFR1, FGFR2, FGFR3, FKBP1A, FYN, GAK, GRK2, GRK5, GRK6, GSK3B, HASPIN, HCK, IGF1R, IKBKB, IRAK1, IRAK4, ITK, JAK1, JAK2, JAK3, KDR, KIT, LCK, LIMK1, LYN, MAGI1, MAP3K14, MAP3K5, MAP3K8, MAPK1, MAPK10, MAPK12, MAPK14, MAPK3, MAPK7, MAPK8, MAPK9, MAPKAPK2, MAPKAPK3, MELK, MET, MLST8, MTOR, MYLK4, PAK1, PAK3, PAK4, PAK6, PASK, PDPK1, PHKG2, PI4KB, PIK3C3, PIK3CA, PIK3CD, PIK3CG, PIK3R1, PIM1, PIM2, PKIA, PKN1, PKN2, PLK1, PLK2, PLK3, PLK4, PRKAB1, PRKACA, PRKAG1, PRKAR1A, PRKCA, PRKCB, PRKCH, PRKCI, PRKCQ, PRKG1, PRP4K, PTK2, RAB11A, RAF1, RASSF5, RET, RIOK1, RIPK2, RIPK4, ROCK1, ROCK2, ROS1, RPS6KA3, RPS6KA5, RPS6KB1, SRC, SRPK1, SRPK2, STK16, STK17B, STK25, STK32A, SYK, TAB1, TBK1, TGFBR1, TLK2, TNIK, TNK2, TTK, TYK2, ULK1, VRK1, VRK2, WEE1, WEE2, ZAP70
Column: pcbi.1006619.s002.csv--GSK3B
Caption: are all 0.0. Detailed results of protein-ligand docking and ligand similarity search are in **S2**  Protein-ligand docking results of levosimendan across human kinome.(CSV)  Click here for additional data file

Paper: PMC6576746
